Paper: PMC12061427
Gene lists read by software from the paper's tables and supplementary files (Rummagene). Names were converted to human gene symbols, whatever the organism studied; row order is not kept.

Column: pcbi.1012991.s001.pdf-2-Unnamed_0
Genes (5): SCGB2A2 CLDN11 TF S100B MAG

Column: pcbi.1012991.s001.pdf-2-Unnamed_1
Genes (5): GFAP ERMN NRGN SCGB1D2 CARNS1
